Paper: PMC12648619
Gene lists read by software from the paper's tables and supplementary files (Rummagene). Names were converted to human gene symbols, whatever the organism studied; row order is not kept.

Column: mmc5.pdf-0-ASAH2
Genes (64): THY1, LXN, SIGLEC1, NBL1, GZMA, NCAN, BMP4, HAGH, MAPT, NRP2, PRTG, SPOCK1, MSTN, NRCAM, SCARA5, CLEC10A, CRTAM, FRZB, NAAA, NTRK2, MATN3, MSR1, NMNAT1, CD300C, KYNU, MDGA1, PLXNB1, CADM3, CD200, ROBO2, IL5RA, TMPRSS5, CD38, SMOC2, LGALS8, LAYN, LAIR2, EZR, FCRL2, CPA2, EPHB6, RSPO1, PDGFRA, CPM, CSF2RA, RGMB, CD200R1, DDR1, PLXNB3, EFNA4, DKK4, BCAN, SIGLEC9, LAT, RGMA, CTSC, GFRA1, CLEC1B, GFRA3, GDNF, CDH3, CDH6, CTSS, SCARF2

Column: mmc6.xlsx-TableS1-Table_S1; mmc6.xlsx-TableS2-Table_S2; mmc6.xlsx-TableS3-Table_S3; mmc6.xlsx-TableS7-Table_S7; mmc6.xlsx-TableS8-Table_S8; and 1 more
Genes (75): ADAM22, CLEC10A, BMP4, NCAN, FLRT2, LAIR2, BCAN, SCARA5, ULBP2, SIGLEC1, CTSC, GDNF, HAGH, RGMB, DRAXIN, ROBO2, LAYN, CD38, SCARB2, CDH3, MAPT, LAT, TMPRSS5, SMOC2, WFIKKN1, PLXNB1, NTRK2, CD300LF, NBL1, TNFRSF12A, CRTAM, CPA2, EPHB6, ACVRL1, PLXNB3, NTRK3, CSF3, SMPD1, DDR1, MDGA1, RSPO1, CPM, CDH6, RGMA, JAM2, ADAM23, CTSS, KYNU, EFNA4, GZMA, LXN, PRTG, SPOCK1, MSR1, NRP2, UNC5C, CNTN5, ASAH2, CD200R1, NAAA, EDA2R, TNR, TUBGCP5, MATN3, EZR, NMNAT1, TNFRSF21, MSTN, VWC2, PVR, CLEC1B, THY1, SCARF2, CD200, CADM3

Column: mmc6.xlsx-TableS1-Mean_and_SD_protein_expression_values_in_each_group; mmc6.xlsx-TableS3-Linear_model_coefficients_and_p-values_comparing_protein_expression_levels_between_groups; mmc6.xlsx-TableS7-Partial_Spearman_correlation_coefficients_and_p-values_between_psychotic_symptom_severity_measures_PANSS_and_protein_expression_values_in_ARMS_and_FEP; mmc6.xlsx-TableS8-Partial_Spearman_correlation_coefficients_and_p-values_between_global_cognitive_score_MCCB_global_and_protein_expression_values_in_the_whole_sample_and_each_group; mmc6.xlsx-TableS9-Partial_Spearman_correlation_coefficients_and_p-values_between_MCCB_cognitive_domains_and_protein_expression_values_within_each_group
Genes (90): TNFRSF12A, CD200, GFRA3, ACVRL1, LGALS8, PLXNB1, ULBP2, CTSC, CD300LF, KYNU, PVR, SIGLEC1, DDR1, BMP4, TMPRSS5, NBL1, EDA2R, MDGA1, CPM, GZMA, CTSS, CADM3, UNC5C, CNTN5, LAYN, MME, CD300C, LRPAP1, MSR1, NRCAM, CLEC1B, TNR, GDNF, DKK4, MSTN, CDH6, SCARB2, GPC5, CPA2, SMOC2, LAIR2, NGF, FCRL2, NAAA, CSF2RA, LXN, EZR, SPOCK1, NCAN, JAM2, MATN3, TNFRSF21, WFIKKN1, RGMB, SIGLEC9, ASAH2, EPHB6, IL5RA, FLRT2, CSF3, LAT, MAPT, NTRK3, PRTG, RGMA, NTRK2, CLEC10A, ADAM23, NMNAT1, DRAXIN, EFNA4, PLXNB3, SCARA5, CD38, NRP2, SCARF2, SMPD1, CRTAM, ADAM22, HAGH, ROBO2, GFRA1, VWC2, CD200R1, FRZB, RSPO1, BCAN, CDH3, PDGFRA, THY1

Column: mmc6.xlsx-TableS4-Table_S4
Genes (32): PDGFRA, CPM, GFRA3, SCARF2, UNC5C, SMPD1, CDH3, ULBP2, ADAM22, JAM2, SCARA5, MSTN, KYNU, TNFRSF21, ASAH2, THY1, LAYN, NMNAT1, NTRK2, EPHB6, ACVRL1, GFRA1, SCARB2, ROBO2, CSF3, CPA2, EFNA4, CD300C, WFIKKN1, FLRT2, SIGLEC1, DDR1
